Gene lists read by software from the paper's tables and supplementary files (Rummagene). Names were converted to human gene symbols, whatever the organism studied; row order is not kept.

Genes (9): RUNX1, ZRSR2, U2AF1, ASXL1, SRSF2, EZH2, SF3B1, BCOR, STAG2
Column: 41375_2025_Article_2781.nxml-Table_4-Unnamed_0

Paper: PMC12789037
